Paper: PMC7672109
Gene lists read by software from the paper's tables and supplementary files (Rummagene). Names were converted to human gene symbols, whatever the organism studied; row order is not kept.

Column: 42003_2020_1384_MOESM8_ESM.xlsx-5_1_Input_File-Unnamed_2
Caption: Supplementary Data 5
Genes (62): A2M AFM AHSG AMBP APOA1 APOA2 APOB APOC1 APOD APOH APOM AZGP1 B2M C1QB C2 C3 C5 C7 C8A C8B CAT CFI COMP CP CRP CST3 F5 F9 FBLN1 FETUB FGA FGB GSN HABP2 HBA1 HBB HGFAC HP HRG ITIH1 ITIH2 KRT1 KRT10 KRT2 LILRA3 LRG1 LUM MAN1A2 MBL2 NDST1 ORM1 ORM2 PON1 PPBP RHCE SAA2 SERPINA3 SERPINC1 SERPIND1 SERPING1 TF TTN

Column: 42003_2020_1384_MOESM10_ESM.xlsx-7_8_Altered_Proteins-Unnamed_1
Caption: Supplementary Data 7
Genes (22): A2M APOB AZGP1 C3 C5 C7 C8B COMP CRP CST3 F5 F9 FBLN1 FETUB GC HP KRT1 KRT10 KRT2 MAN1A2 NDST1 SERPIND1

Column: 42003_2020_1384_MOESM6_ESM.xlsx-3_8_Altered_proteins-Unnamed_1
Caption: Supplementary Data 3
Genes (45): A2M AFM AHSG ALDOA AMBP APOA1 APOA2 APOA4 APOB APOC1 APOD APOH APOM AZGP1 C1R C3 C5 C8A C8G C9 CFI CP CRP FGA FGB GSN HABP2 HBA2 HBB HPX HRG ITIH1 ITIH2 KRT1 LRG1 LUM ORM1 ORM2 PPBP SAA2 SAA2-SAA4 SERPINA3 SERPINC1 SERPING1 TTR
